Paper: PMC13217983
Source: Rummagene, which extracts columns of genes from supplementary tables. Genes are given as human symbols even where the study used another organism, and not in the table's order.

Column: v1.xml-Table_1-Name
Genes (7): AFP, GFAP, KIT, NANOG, POU5F1, PROM1, SOX2
